Paper: PMC2798927
Source: Rummagene, which extracts columns of genes from supplementary tables. Genes are given as human symbols even where the study used another organism, and not in the table's order.

Column: NIHMS157635-supplement-2.xls-Table_S1-Symbol
Caption: of the probes show gender differences. A full list of genes is provided in **Supplementary Table 1 online**
Genes (1210): AAK1, ABCA5, ABHD14A, ABLIM1, ABLIM2, ACADS, ACAP1, ACOT8, ACOX1, ACSL3, ACSL4, ACTB, ACY1, ADA2, ADAM23, ADAM28, ADARB1, ADSS1, AGFG1, AGO2, AGO3, AHR, AIM2, AIRE, AKAP13, AKAP7, AKIRIN1, ALDH5A1, ALKBH2, ALKBH7, ALS2CL, AMD1, AMMECR1, AMPD3, AMY1C, AMZ2, ANAPC2, ANKHD1, ANKRD30B, ANKRD36, ANKRD36B, ANKRD44, ANKZF1, ANO9, AP2A2, APBA2, APLP2, APOL1, APOL6, APOM, APRT, ARAP2, ARF3, ARFIP1, ARHGAP25, ARHGEF5, ARID4A, ARID4B, ARID5A, ARL11, ARMC2, ARPC5L, ARPP19, ARRDC3, ASB7, ASMTL, ASNS, ASPHD2, ASXL1, ATE1, ATF7IP, ATG4D, ATL1, ATP11C, ATP13A3, ATP1A1, ATP5MC2, ATP5MG, ATP5PF, ATP6V1F, ATP6V1G2, ATPAF1, ATR, ATRX, ATXN2L, ATXN3, AVP, AVPI1, AXIN2, AZIN1, B3GALNT2, B3GAT3, B3GNT6, B4GALT1, BACH1, BAD, BAG4, BAGE3, BAGE5, BANP, BAZ1A, BAZ1B, BCAP29, BCAS3, BCAT2, BCL2, BCL6, BCL9, BCLAF1, BDH1, BDP1, BEST4, BEX2, BICRA, BIRC3, BLTP3B, BMF, BMP2K, BNIP1, BOLA2, BPHL, BPTF, BRD10, BRD4, BRI3BP, BRMS1, BROX, BRSK1, BTBD7, BTN2A2, C14orf132, C14orf93, C1orf159, C3orf18, C8orf33, C8orf58, CA11, CA5B, CACNA1H, CACNA1I, CAD, CALD1, CALML4, CAMK2B, CAMK2D, CAMKMT, CAPN3, CAPS, CARMIL2, CASP10, CASP2, CATSPER2, CBFA2T3, CBX3, CBX5, CBY1, CC2D1B, CCBE1, CCDC136, CCDC137, CCDC149, CCDC191, CCDC57, CCDC85B, CCL2, CCL28, CCL8, CCNT1, CCNY, CCNYL1, CCR2, CCR7, CD200R1, CD209, CD3D, CD3G, CD52, CD86, CDC42, CDC42EP2, CDC42EP4, CDC50B, CDIN1, CDK11A, CDK3, CDKL5, CDKN1A, CDKN1C, CDR2, CDRT4, CEBPA, CELF1, CELSR3, CEP104, CEP15, CEP170, CEP19, CEP85L, CEPT1, CERS5, CERT1, CFAP70, CFAP91, CGAS, CHCHD5, CHCHD6, CHCHD7, CHD7, CHI3L2, CHLSN, CHM, CHMP4A, CHMP4B, CHN1, CHN2, CHRNA5, CIRBP, CISH, CLDN7, CLEC11A, CLIC5, CLN8, CLTA, CLYBL, CMIP, CMKLR1, CNGB1, CNNM1, CNOT4, CNOT6L, COA8, COLQ, COMMD6, COPS7B, COX15, COX5B, CPT1A, CR1, CRCP, CREB1, CREB5, CREBBP, CRISP1, CRK, CRYBG2, CRYGA, CSDE1, CSF2RA, CSMD1, CSNK1A1, CSNK1G1, CSNK2A1, CSNK2B, CST3, CTBP2, CTC1, CTPS2, CTSB, CUEDC1, CUTA, CUX1, CWC25, CXCL5, CXorf38, CYB5D1, CYCS, CYLD, CYP11A1, CYP4F3, CYSLTR1, DAAM2, DAB2, DACT1, DAD1, DCAF4, DCBLD1, DCDC1, DCLRE1C, DCUN1D1, DDB1, DDI2, DDX17, DDX24, DDX27, DDX42, DDX51, DDX6, DEFA3, DENND1A, DFFA, DGCR6, DGKA, DGKD, DGKG, DGUOK, DHDDS, DHPS, DIP2A, DMPK, DNAH1, DNAJB14, DNHD1, DNMT3A, DNPH1, DPH5, DPM2, DPM3, DPP7, DSCAM, DUSP19, DUSP2, DUSP3, DUSP6, DVL3, EBP, ECHDC2, EDAR, EDEM1, EDEM3, EEF1D, EEF2, EEIG1, EFHC2, EFHD1, EFNB2, EGR1, EGR2, EIF1AX, EIF1AY, EIF3G, EIF4B, EIF4H, EIF6, ELF2, ELK4, ELMO1, ELMO2, ELP6, ENO2, ENTPD4, ENTPD5, ENTPD6, EPHA1, EPHB6, EPS15L1, ERCC4, ERGIC1, ERMARD, ERMN, ERP27, ERVW-1, EVI5, EXOC1, EXOC6, EXPH5, EXT1, EZH2, F8A1, FAAH2, FAAP20, FABP5, FAM110B, FAM13A, FAM174C, FAM209B, FAM20C, FAM241B, FASN, FASTKD4, FAU, FAXDC2, FBLN5, FBLN7, FBXL8, FBXO4, FBXO44, FBXO9, FBXW7, FCAR, FCHSD1, FES, FHIT, FIS1, FKBP2, FMNL3, FNBP4, FOXK1, FOXN3, FRAT1, FRMD3, FRYL, FSD1L, FTSJ1, FYB1, FZD2, GAB2, GABBR1, GALNT10, GALNT3, GALT, GAMT, GAS2L3, GATC, GATD1, GCAT, GCC2, GCHFR, GCNT2, GDPD3, GEMIN5, GGA1, GGT1, GIGYF1, GK5, GLO1, GNA12, GNAT2, GNB4, GNL3, GNL3L, GNPTG, GOLGA1, GOLIM4, GP6, GPI, GPR155, GPR65, GPR68, GPRIN3, GPX7, GRB2, GRM3, GSDMB, GSK3B, GSTA4, GSTK1, GSTM2, GSTM3, GTF2A1, GTF2I, GTF2IRD2B, GUCY1B1, H1-10, H1-6, H4C12, HABP4, HACD3, HACD4, HACL2, HAPLN3, HAUS2, HAUS7, HBS1L, HDAC7, HDLBP, HEATR3, HECW2, HELZ2, HIPK1, HK1, HKDC1, HLA-DOA, HLA-DOB, HM13, HMCES, HOOK3, HP1BP3, HPCAL4, HPS5, HRH2, HSD11B1L, HSD17B8, HYAL2, ICA1, ICA1L, ICOS, ID3, IDH3G, IDNK, IER3, IFT172, IFT88, IKBKE, IKZF2, IKZF3, IL11RA, IL17RC, IL1RAP, IL1RAPL1, IL32, IL4R, IL6R, IL6ST, ILRUN, IMP4, INKA2, INO80E, INTS14, INTS6, IPO7, IRF1, ISYNA1, ITLN1, ITPKB, ITSN2, IVD, JAKMIP3, KAT8, KBTBD4, KCNA3, KCNJ15, KCNK12, KCNMB3, KCNS1, KCTD12, KCTD2, KCTD7, KDM5D, KDM6A, KHDRBS3, KHNYN, KIAA0319L, KIAA0513, KIAA0930, KIF1B, KIFC2, KLF10, KLF13, KLHL28, KLHL5, KMT2C, KRT10, KSR1, KYAT3, LANCL2, LARP1B, LATS2, LBH, LBR, LDAF1, LDLRAD3, LEF1, LGALS1, LGALS12, LHX2, LIG1, LILRB2, LILRB3, LIMK2, LIMS1, LMOD3, LPA, LRIF1, LRRC23, LRRC37A, LSM11, LSM4, LSR, LTA, LTB, LTBP3, LYPLA2, LYSMD4, LYST, MACF1, MACROH2A2, MAD2L2, MAGOHB, MAL, MAML1, MAML3, MAN2C1, MANEA, MAP2K3, MAP2K6, MAP3K20, MAP3K3, MAP4, MAPK14, MARCHF5, MARK2, MAT2A, MATR3, MAX, MBNL1, MBNL3, MBP, MCM2, MCM8, MCTP1, MDM2, MDM4, MED13, MED22, MED24, MEGF9, METTL2A, MFGE8, MGP, MIDEAS, MIGA1, MIPEP, MIX23, MKNK1, MLC1, MME, MMEL1, MORN2, MPDU1, MPO, MPP7, MPV17, MRFAP1L1, MRPL11, MRPL20, MRPL21, MRPL24, MRPL28, MRPL43, MRPL53, MRPL55, MS4A7, MSH5, MTHFD1L, MTMR12, MTRF1L, MUC1, MXI1, MYBBP1A, MYL5, MYOF, MYSM1, N4BP2, NAA16, NAA25, NAIP, NANOS1, NBEAL1, NBPF1, NBPF10, NBPF12, NBPF20, NBR1, NCDN, NCR1, NDRG2, NDUFA10, NDUFA11, NDUFA3, NDUFA8, NDUFB7, NDUFS5, NDUFS7, NDUFV1, NECTIN3, NEDD8, NEK7, NELL2, NFAT5, NFATC2, NFATC2IP, NFIC, NFKBIA, NFKBIZ, NHSL2, NIBAN1, NKTR, NLRP12, NLRP2, NMB, NME1, NME1-NME2, NME2, NOC2L, NOCT, NOL10, NOL9, NOMO1, NOP14, NOP53, NOSIP, NPR2, NPTX1, NR1D2, NR2C2, NR3C1, NR4A2, NRF1, NSD3, NSF, NT5C3A, NUDT16, NUFIP2, NUMA1, NUP58, NUP98, NXNL1, OAF, OAS2, OCIAD2, OCRL, OPLAH, OR1J1, OR52K2, ORC1, ORMDL3, OSBPL3, OSBPL8, OXLD1, P2RX4, P2RY1, P2RY11, PAAF1, PACS2, PADI6, PAFAH1B3, PAGR1, PAK2, PALB2, PALM2AKAP2, PAPSS2, PARP6, PASK, PAXX, PBRM1, PBXIP1, PCBD2, PCED1B, PDCL, PDE1B, PDPK1, PDZK1, PEX11B, PEX16, PEX26, PGGHG, PHACTR1, PHAX, PHC1, PHF1, PHF2, PHF5A, PHF6, PI16, PI3, PIAS4, PIDD1, PIGC, PIK3CD, PIKFYVE, PILRB, PIP4K2B, PIP4P1, PIP5K1B, PITPNB, PJA1, PLA2G2D, PLAA, PLAAT4, PLAG1, PLCG1, PLEKHA2, PLEKHB1, PLEKHB2, PLEKHG2, PLEKHG4, PLEKHO1, PLPP6, PLXDC2, PLXNC1, PMF1, PMS2, PNKD, PNPLA7, POGZ, POLDIP3, POLH, POLR3H, POM121, PPIG, PPIP5K1, PPP1R12B, PPP1R3E, PPP2CB, PPP2R2A, PPP2R2D, PPP2R3A, PPP2R5C, PPP2R5D, PRDM1, PRDX2, PRDX5, PRKAG1, PRKAG2, PRKAR2A, PRKCD, PRKCZ, PRKD2, PRKX, PROSER2, PRPF40A, PRPF40B, PRR11, PSAT1, PSEN1, PSMD4, PSMD9, PTGES2, PTGIR, PTGR2, PTP4A2, PTP4A3, PTPRA, PTPRC, PTPRM, PTTG1, PUDP, PXMP4, RAB37, RABL2A, RABL2B, RAD21, RALGAPA2, RALGPS2, RAP1GAP2, RAPGEF1, RARB, RASSF2, RASSF3, RASSF5, RBFA, RBM12B, RBM15B, RBM39, RBMS1, RBPJ, REEP6, RER1, REST, RFFL, RGPD1, RHEX, RIC3, RIF1, RIN1, RMDN1, RMND5B, RNF13, RNF175, RNF19A, RNF213, RNF214, RNF216, RNF6, RNH1, RNPS1, RORA, RPL10A, RPL12, RPL13A, RPL17, RPL18A, RPL27, RPL27A, RPL3, RPL30, RPL32, RPL35A, RPL38, RPL39L, RPL4, RPL8, RPL9, RPS10, RPS11, RPS12, RPS15, RPS15A, RPS17, RPS2, RPS25, RPS3, RPS4X, RPS4Y1, RPS4Y2, RPS5, RPS6KB2, RPS9, RPSA, RRBP1, RRP9, RTEL1, RTN1, RTN3, RUFY2, RUFY3, RUNX2, RUVBL1, RUVBL2, RXRA, SAFB, SAMHD1, SAP130, SAPCD1, SART1, SCAMP3, SCNN1A, SCRN3, SDHAF3, SELENOI, SELPLG, SEMA3E, SEPTIN1, SEPTIN6, SERGEF, SERINC3, SERINC5, SERPINH1, SF3A1, SF3B1, SFI1, SFMBT1, SFMBT2, SFXN5, SGK3, SGPP2, SH2D3A, SH3KBP1, SH3PXD2A, SIKE1, SIN3A, SIRPB2, SIRPD, SIRPG, SKAP1, SLA, SLC10A2, SLC10A7, SLC16A4, SLC16A7, SLC24A4, SLC25A17, SLC25A26, SLC25A30, SLC25A35, SLC25A42, SLC25A45, SLC33A2, SLC35A4, SLC35B2, SLC35E1, SLC35H1, SLC38A1, SLC4A5, SLC5A3, SLC67A2, SLC6A16, SLC71A2, SLC7A1, SLC7A6OS, SLC9A6, SLCO3A1, SLX4IP, SMAD3, SNAPC4, SNRNP70, SNRPD2, SNRPD3, SNU13, SNX1, SOCS1, SOCS4, SOD2, SON, SP100, SP110, SPAST, SPATA13, SPATC1L, SPDYE1, SPIN1, SPINK2, SPON1, SPRYD3, SPTBN4, SREK1, SRP54, SRPRA, SRR, SSH1, SSR4, SSU72, ST6GAL1, ST8SIA1, STAU1, STK35, STMN1, STRADA, STS, STX10, STX16, STXBP4, SUCNR1, SULT1A4, SVIL, SWSAP1, SYNGR1, SYTL4, TAB3, TAF13, TAF6L, TAOK1, TAPBP, TATDN2, TBC1D23, TBC1D24, TBCC, TBCD, TCERG1, TCF4, TCTA, TDP1, TECR, TENT4B, TEP1, TES, TEX261, TFPI, TGFBRAP1, THEM6, THG1L, THOC2, TIPE1, TLR8, TM7SF2, TMCC1, TMED4, TMEM119, TMEM134, TMEM160, TMEM164, TMEM169, TMEM177, TMEM204, TMEM259, TMEM40, TMEM50B, TMOD3, TMPO, TMSB10, TMSB4Y, TMX4, TNFRSF4, TNFRSF6B, TNNT3, TNPO1, TNRC6A, TNRC6B, TOB1, TOLLIP, TOMM34, TOP1MT, TOP3A, TOP3B, TOP6BL, TOX2, TP53BP1, TPM3, TPR, TPT1, TRAF3IP3, TRAPPC10, TRAPPC12, TRAPPC2, TRAPPC2L, TRIM14, TRIM23, TRIM38, TRIM39, TRIM5, TRPC1, TRPV1, TRRAP, TSC1, TSC2, TSC22D1, TSGA10, TSHZ2, TSPAN18, TSPO, TSPYL2, TSR1, TUBGCP6, TUT7, TXLNG, TYW3, U2AF1L4, UBA52, UBASH3A, UBE2D2, UBE2E3, UBE2H, UBE2O, UBE2V1, UBE2Z, UBE3D, UBR4, UBTF, UBXN7, UGCG, UGGT1, UGP2, UGT2B11, UGT2B7, UHMK1, ULK3, UNC5CL, UPB1, UQCC1, UQCC2, UQCRQ, USF1, USP33, USP34, USP9Y, UTP23, UTY, VAMP1, VARS2, VAV3, VHL, VILL, VIPAS39, VMA22, VPS13B, VPS13C, VPS13D, VPS18, VPS28, VPS39, VPS41, VPS50, VPS53, VPS72, WAC, WASHC1, WASHC2A, WASHC2C, WDFY3, WDR27, WDR35, WDR37, WDR5, WDR5B, WDR73, WDR74, WFS1, WHAMM, WNK1, WNT7A, WWOX, XPO5, XTBD1, YTHDC1, YWHAE, ZBTB18, ZBTB43, ZDHHC20, ZFP91, ZFX, ZFY, ZGPAT, ZKSCAN1, ZMAT1, ZMAT3, ZMAT5, ZNF124, ZNF136, ZNF169, ZNF223, ZNF234, ZNF251, ZNF292, ZNF322, ZNF326, ZNF37A, ZNF385C, ZNF417, ZNF486, ZNF491, ZNF503, ZNF507, ZNF512B, ZNF517, ZNF576, ZNF605, ZNF623, ZNF641, ZNF644, ZNF669, ZNF699, ZNF76, ZNF785, ZNF799, ZNF839, ZNF93, ZNHIT1, ZRANB1, ZRSR2, ZSCAN26

Column: NIHMS157635-supplement-5.xls-10_eSNP_matches_gwas_eSNP-Reported_Gene_s
Caption: observed in our dataset that explain between 15 and 55% of the transcript variance (**Supplementary Table 4 online**)
Genes (5): HLA-DQA1, HLA-DRB1, HROB, ICAM1, PAFAH1B2

Column: NIHMS157635-supplement-5.xls-10_eSNP_matches_gwas_eSNP-Gene
Caption: observed in our dataset that explain between 15 and 55% of the transcript variance (**Supplementary Table 4 online**)
Genes (8): FADS1, HLA-DQA1, HLA-DRA, HLA-DRB1, HROB, ICAM1, IKZF4, PAFAH1B2

Column: NIHMS157635-supplement-4.xls-Table_S3-Probe_gene
Caption: 20 genes respectively. Complete lists of peak cis and trans associations are provided in **Supplementary Table 3 online**
Genes (289): ACCS, ACTG1, ACTN4, ADORA3, AGTPBP1, AKAP10, ALDH3A2, ALG11, AMFR, AMY1A, ANKDD1A, ARL4D, ARRDC4, ATG10, ATP2C2, ATP5MC1, AZIN1, BACE2, BAG4, BCAT1, BCL11A, BCR, BDP1, BET1L, BORCS6, BTNL9, C1QL3, C21orf58, C3orf22, C4BPB, CACNA1G, CARD8, CBR3, CBS, CCZ1B, CD207, CD300A, CD300LB, CDC16, CDK5RAP2, CDKN1B, CELA1, CEMIP, CENPK, CENPN, CENPP, CEP104, CEP128, CGNL1, CHURC1, CLDN4, CLEC12A, CLEC2B, CLHC1, CNTNAP2, CNTRL, COL13A1, COL18A1, COL27A1, COLGALT2, CORIN, CPA5, CPEB4, CRBN, DDX11, DHFR, DIP2A, DNTTIP1, DSTYK, EEF1D, EEF1G, EIF3H, ELAPOR1, ENTPD3, ENTPD4, ENTPD6, ERAP1, EXOC6B, FADS2, FAM174A, FAM20A, FAS, FBXL6, FCGBP, FCRL4, FCRL6, FGD2, FLVCR1, GAS7, GGNBP2, GNB5, GNLY, GOLGB1, GOLIM4, GRK3, GSDMB, GSTM3, H1-7, HBG1, HBZ, HEMK2, HERC2, HFE, HIP1, HLA-A, HLA-B, HLA-DQA1, HLA-DQB1, HLA-DRB1, HMGN1, HOXB2, HRK, HROB, ICAM1, IFNL1, IFT46, IGFLR1, IKZF1, IL18RAP, INA, IPO8, JAKMIP3, JUP, KANSL1, KCNK16, KCTD10, KCTD12, KIF13B, KIR3DL1, KLRK1, KRT77, LAMA5, LAP3, LGALS2, LILRA3, LINS1, LIPT1, LNPEP, LPCAT2, LRRC25, LRRC8C, LSM11, MAK, MAP3K1, MAP6D1, MAPK8IP1, MAPRE3, MARCO, MAU2, MBNL1, ME3, MEFV, MFF, MKNK1, MOCS1, MRPL21, MRPL43, MRPL45, MSH3, MSRB3, MTRR, MXRA7, MYO1D, MYOM2, N4BP2, NAXE, NCF4, NDUFB1, NEBL, NECTIN2, NEK9, NF1, NFE2L3, NIPSNAP2, NMD3, NMNAT3, NQO2, NRG1, NT5C3A, NT5C3B, NT5DC3, NTN3, NUDT2, OAS3, OCIAD2, ODF2L, OSBPL2, PADI6, PAFAH1B2, PAM, PEX6, PF4V1, PKD2L1, POLR2J, POMZP3, PPBP, PPFIA4, PPIL3, PSMD11, PTGS1, PTGS2, QRSL1, RASSF1, RBPMS2, RC3H1, RDH13, REEP1, RGS17, RIOK1, RNF135, RNF150, RPL22L1, RPS18, RPS6KA2, RRM2B, S100P, SDSL, SEC31A, SF1, SFTA2, SIGLEC16, SLC11A1, SLC18B1, SLC22A16, SLC25A16, SLC25A29, SLC35F5, SLC37A2, SLC39A8, SLC67A1, SMC1B, SMC6, SMCR8, SMG5, SNX20, SOS1, SPDYC, SPINT2, SRI, SRP54, STK16, STOX1, STX2, STX5, SUOX, TACSTD2, TAS2R31, TAS2R4, TEK, TFG, THEM4, TIAM1, TIPRL, TLN1, TMEM176B, TMEM252, TMEM71, TMTC1, TNPO3, TPGS2, TRDMT1, TRPC4AP, TSG101, TTC23, TTLL4, TUBA3D, TUBB2A, UBR7, UMODL1, USP36, VAMP1, VAPA, VASH1, VAV3, VENTX, WARS2, WDR25, WFDC3, XAF1, XPO5, XYLT1, ZBTB49, ZC2HC1A, ZHX2, ZNF160, ZNF287, ZNF708, ZNF71, ZSCAN29
